Gene lists read by software from the paper's tables and supplementary files (Rummagene). Names were converted to human gene symbols, whatever the organism studied; row order is not kept.

Genes (346): ACER3 ADAM28 ADAP1 ADAP2 ADRB2 AGPAT2 AHCY AK5 ALDH1A1 AMN1 ANAPC11 ANKRD26 ANKRD55 ARHGEF10 ARPIN ARRDC3 ARRDC5 ASGR1 ASGR2 ATF3 ATP6V0D1 B3GNT5 BAIAP3 BCL2A1 BIN3 BLK BLVRB BRI3BP BTG2 C1QA CA4 CALB1 CALHM6 CAMP CCDC171 CCDC9 CCL3 CCL3L3 CCNL1 CCSER1 CCZ1B CD14 CD151 CD163 CD177 CD180 CD19 CD1C CD2 CD22 CD300C CD300E CD74 CD79A CD79B CDADC1 CDC50A CDKN2D CES1 CETN3 CFAP45 CHI3L1 CHRNB2 CHST13 CIMAP2 CKAP4 CLIC3 CLIP2 CMKLR1 CMTM6 COL19A1 COLGALT2 COMTD1 CPAMD8 CPNE3 CPVL CSF1R CTNNBL1 CTSB CTSL CTSW CXCL8 CYBB CYCS CYP27A1 CYP4F12 CYREN DCLRE1C DENND2D DHX58 DNAAF11 DRC12 DTHD1 DUSP1 DYRK3 EBF1 ECSIT EGR1 EMC7 ENPP5 EPSTI1 ERBB2 EREG ESAM FAM111B FAM20C FAM43A FASLG FCAR FCER2 FCN1 FCRL1 FCRL2 FCRLA FHOD1 FOS FOSB FZD1 GASK1B GATA3 GATD3 GFI1 GNA12 GPA33 GPR3 GPR61 GRB14 GZMA H1-2 H1-3 H1-4 H1-5 H2AC11 H2AC12 H2AC15 H2AC16 H2AC7 H2BC17 H2BC18 H2BC21 H2BC26 H2BC5 H3C1 HBA1 HBA2 HCAR2 HCAR3 HCST HERC5 HES4 HGSNAT HLA-DOA HLA-DQA1 HLA-DQB1 HLA-DRB1 HMBS HOMER1 HOXA2 HS3ST3B1 HSPA1B IER2 IER3 IER5 IER5L IFI44 IFI44L IFIT1 IFRD1 IL12RB2 IL1B IL23A IL6ST INSR IQCN IQSEC2 ISG15 JAG1 JUN KLRB1 KLRC1 KLRC2 KLRC4-KLRK1 KLRD1 KLRF1 KREMEN1 LAIR2 LARGE1 LGALS1 LGALS2 LRIG2 LRP3 LRPAP1 LRRN3 LTF MACROD1 MAP1LC3B MAP7 MARVELD1 MCAT MCC MDC1 MDGA1 METTL23 MRAS MRPS23 MS4A4E MT-ND6 MT2A MTHFSD MX1 MYEOV MYO1E MYOM2 NAT1 NECTIN1 NEDD4L NFKBIA NIBAN3 NOG NR4A1 NR4A2 NR4A3 NT5M NUBP1 OAF OSBPL10 OSM PAQR7 PAX5 PCIF1 PDCD1 PDP2 PECR PFKFB3 PHLDA1 PLD4 PLEKHB2 PLEKHG2 PLK2 PLK3 PLS1 PLXNA4 POLDIP3 POLE4 POU2AF1 PPIAL4G PPP1R10 PPP1R15A PRDM5 PRDX3 PRF1 PRKG2 PROK2 PRSS12 PTGDR PTP4A1 PYHIN1 RAB44 RASGEF1B RASGRP3 RBKS RETN RGPD5 RGS1 RHOB RNF157 RNF217 RPRD1B RRP12 RSAD2 RTKN2 RTN2 RUSC2 S100P SAMD3 SASH1 SCIMP SCPEP1 SERPINH1 SERTAD3 SH3TC1 SHOC1 SHTN1 SLC1A4 SLC2A6 SLC31A1 SLC39A3 SLC6A12 SLC7A7 SMARCD3 SMCO4 SNRNP35 SORT1 SPIRE2 SPON2 SVBP SWAP70 SYCE2 TBC1D19 TBX21 TCF4 TCL1A TEDDM1 TGM3 THBS1 TLR7 TMEM107 TMEM11 TMEM170B TNFRSF12A TNFRSF13C TNFRSF8 TNFRSF9 TNS3 TOM1 TRIB3 TSLIG3A TSPAN13 TSPAN33 TXK UBE2E2 UBTD1 USP18 USP6NL VAV2 VCAN VENTX XCL2 YAE1 YBEY ZFP36 ZKSCAN4 ZNF138 ZNF184 ZNF239 ZNF253 ZNF324B ZNF486 ZNF532 ZNF608 ZNF628 ZNF683 ZNF778 ZNF823 ZSCAN5A ZSWIM3
Column: 12920_2019_570_MOESM1_ESM.xlsx-DE_mRNA-Table_3_DE_mRNA_detail_information
Caption: numerous transcripts in peripheral blood of CHD patients and healthy controls. Of these, 20,965 (9**1**)  Table S1 DE lncRNA detail information. Table S2 DE miRNA detail information. Table S3 DE mRNA detail information. (XLSX 38 kb)

Paper: PMC6708182
